Paper: PMC7574718
Gene lists read by software from the paper's tables and supplementary files (Rummagene). Names were converted to human gene symbols, whatever the organism studied; row order is not kept.

Column: mmc4.xlsx-Calu3_SARS-2_tertiary_zscore-Target_Gene_Symbol; mmc4.xlsx-Tertiary_mapping-Target_Gene_Symbol
Caption: targeting 32 genes in Calu-3 cells, a lung adenocarcinoma line that natively expresses ACE2 (**Table S4**)  Table S4. Calu3 SARS-CoV-2 Tertiary CRISPR Screen, Related to Figure 3
Genes (32): ATRX TMPRSS4 SH3YL1 DOLK SMAD4 ACVR1B ADAM17 CABIN1 SIAH1 DPP4 PCBD1 RAD54L2 DYRK1A PIAS2 DPF2 UBXN7 PHIP KDM6A HIRA SMARCA4 TMX3 PHF6 JMJD6 SMARCA5 PIAS1 SMAD3 CTSL SMARCE1 ARID1A ANPEP ACE2 TMPRSS2

Column: mmc3.xlsx-TableS3_secondary_screen_zscore-Gene_Symbol
Caption: top pro-viral and anti-viral genes from the primary genome-wide SARS-CoV-2 screen (Figure 3 A; **Table S3**)  Table S3. Vero-E6 Secondary CRISPR Screens, Related to Figure 3
Genes (563): PUS3 TGFBR1 THUMPD1 AASDHPPT PPP2R1B SIK1 DCPS PSME4 TPT1 ACVR1B UBN1 VRK1 SP140 SRSF7 PIAS2 JMJD6 MRPL17 NGRN CDKN2B TOMM20 LAGE3 PMVK STN1 ALG1 PTK2 ELL THBS1 RING1 CTSB LEFTY1 DAZAP2 GLMN PPIE TAF13 NMT1 MATR3 HYLS1 GDF6 KAT14 MRPL47 CHST4 DPF2 SENP8 ACTL6B TGFB1 PPP4R1 PI4KB EP300 HMGB1 KDM3B CDIPT BCL6 ID4 SMURF1 ACE2 PGM3 TMEM147 LTBP1 PXN SSBP1 MMS19 RESF1 ID1 MYC PHC2 MRE11 RPS6KB1 RBM12 SUV39H2 BMP6 UROD TKT DOLK DDX28 ADAT2 NSMCE1 PPP2R1A CBX8 REG1B WDR82 SMAD6 AMHR2 CBX7 PSME3 MRPS18A MRPS6 GATB AADAT PDCL3 RNF6 E2F3 NME6 MRPS33 INHBE NXT1 SMAD5 NSMCE2 EMC1 CAB39L ELP5 BCORL1 ZBTB14 MRPL16 ARID1A PPP2CA DTYMK HAMP CHTF8 JUN SRRD MED25 HSCB RHOA XRCC3 ZFYVE9 MRPS12 PHF6 MRPS11 RPS6KB2 CPSF4 ELOA RAB26 MRPS34 USP34 DCN ARHGAP17 MNAT1 PCGF6 KDM2B MRPS27 PPP1R8 DENR SELL TRIM28 TARDBP UBE2Q1 H2AZ1 ZNF250 SMARCB1 PPA1 XRCC2 TSR3 TGIF2 BMP2 TAF5L SMAD1 EXO5 NARS2 ACVR1C PPP2CB PDSS2 EIF3CL POP5 MTG1 FASTKD1 TBC1D9B ACVR1 ILK CAD PALS1 C1QTNF9 FBXO42 INHBA GREM1 CNBP BIRC6 SMARCA5 OR2A12 CTU2 PCGF2 TWNK MRPL34 SNRNP40 C20orf202 YRDC BMI1 HSPA14 NBL1 FARS2 MRPL19 PIGB GDF5 UBE2H DPAGT1 SMARCA2 MVD SMARCD2 HIRA CPNE1 CRB2 ZNF628 TEDC1 HNRNPA2B1 WRAP53 RPUSD4 PDAP1 EPC2 SPIN1 COMMD3-BMI1 ABCC11 MTG2 AURKAIP1 RGMA PPIL1 DPP4 E2F4 TSEN15 ID3 VPS72 SMARCD1 BCOR ASF1A CTSV IER5L RB1CC1 MOCS3 ATG7 BPTF TGFBR2 SP1 PHC1 MRPL3 AP2M1 FST NIPA2 H3-3B CRB3 SMAD2 PIGP UBL3 ANKRD49 ADAT3 AAGAB OR9A2 TGFB3 MRPL38 MVB12A ORC5 HEMK2 FDPS FEN1 SMAD9 KDM8 EMC2 OSBPL8 ZFYVE16 SKP1 CST6 SMC5 XPO5 NKRF MRPL37 NSMCE4A ICE1 LDB1 PKMYT1 TUFM BMPR2 MRPS16 CHRD IL3RA TMPRSS2 PFDN5 PCDHA7 DDX42 SARS2 MRPL45 MRPL32 TRAF3 FDFT1 GEMIN8 ZNF234 ERCC2 ARRDC2 PYURF WDR4 NUDCD1 EMSY USP38 ATRX GTPBP10 NOG TMPRSS4 RANBP1 GTF3C5 MAPK1 CHD7 PARP4 TPI1 PEAR1 TRIM8 FOXI2 AARS2 EARS2 ANLN DDX1 AMH LEFTY2 NCR1 C1QTNF9B UBR4 FMOD PDE12 WDR55 ROCK1 CUL1 ORC2 GTF2H2C PIGH SLAMF1 PITX2 PIGX PIAS1 RAC1 H1-4 CCNH TFRC ELMO2 THSD4 ELP1 PYROXD1 CATSPER2 ARID1B DPM1 RTCB STRADB ACTR6 G6PD SMG5 SMG9 BMP5 NODAL KCNG4 CTCF MANF BMP4 ID2 ASXL1 GDF7 ARL2 SIAH1 VEZT ACVR2A SGO1 CABIN1 MAPK3 ADAM30 SERTAD4 PGAP2 SMAD3 ATG3 RPS21 TRIM33 TSFM TUBE1 CDK7 E2F5 ZMYM2 MRPS30 ELP2 URM1 TOPORS CCNL1 GMPS CTSL ITGAV CREBBP PCBD1 PIGC ADAM17 KLHDC3 PIGA POLR1E GPSM1 PFN1 STK11 NXN VTA1 RYBP TBC1D32 MICOS10-NBL1 EMC7 CHURC1-FNTB ATG4B RNF2 MED16 GPRC5D ASB7 COASY GEMIN2 CDS2 NOA1 SKIC2 UBA6 DNLZ FBN1 DNAJC11 FBXO22 CRKL METTL1 STRADA RPIA RPE GREM2 GTF2H3 PIGV LEO1 SSB KDM6A NEO1 ZNF347 DSCC1 LARS2 FH BAMBI OTUD6B NAA40 ANPEP NONO KEAP1 NUP133 ADSL H3-3A SMAD7 ELP6 SRC KMT2D TRIP4 PHC3 WRAP73 LEKR1 MRPL2 H3-5 INHBC TGFB2 HAT1 SETDB1 TMX3 TFDP1 TSLIG1 SLC4A4 MRPS25 SCML2 MVK DYRK1A EIF2AK4 UPF2 HARS2 TASOR PGGT1B RNASEH2B METTL16 KDM1A RGMB AMOT RBL1 CBX2 RTF2 ORC3 INHBB RMI1 PHIP UBXN7 PPP1R15B TIMM10 SCAPER APEH VPS13D PRDX1 RCOR1 ACTL6A TGIF1 GGPS1 BMP7 NDOR1 SLC25A26 GTF2H2 DOHH GTF3C4 CAB39 SMARCC2 SPTY2D1 KCMF1 EIF3C FNTB ZC3H15 IDI1 ERCC3 TRIP12 DEK FDXR RAD50 MRPL57 XKR8 IFNG TRMT6 SMURF2 ASCL3 SMARCA4 RUNX1 MRPS7 TRMT61A NECAB1 ATG10 CBX4 OTOL1 MRPL21 OSGEP ELP3 PIGO SH3YL1 EIF4G2 MPDZ ALDOA GABRR3 PARS2 PCGF1 ZKSCAN5 YARS2 RBX1 EMC6 BOD1L1 HSD17B10 NDUFB6 BMPR1A CRB1 SYT7 ACVR2B MRPL13 HYOU1 MRPL11 EMC3 VARS2 ORC4 MRPL22 NSMCE3 RPEL1 INTS10 RARS2 EIF3D DAP3 SMAD4 RAD54L2 SMARCE1 ZFYVE26 REG1A GZF1 WASF3 RBM10 RPS11 SMARCC1 IPO5 GTF3C3 TRIM24 CNTN4 DARS2 CMTR1 ORC6 MRPL30 CTU1 SMARCD3 RB1 NUDCD3
